Paper: PMC12473802
Gene lists read by software from the paper's tables and supplementary files (Rummagene). Names were converted to human gene symbols, whatever the organism studied; row order is not kept.

Column: pharmaceuticals-18-01410.nxml-Table_1-Formulations
Genes (5): ATP5PF, F2, F3, F5, F7
